Source: Rummagene, which extracts columns of genes from supplementary tables. Genes are given as human symbols even where the study used another organism, and not in the table's order.

Genes (8): ANXA2 HSP90AB1 HSP90AA1 PRDX6 KRT7 TRAP1 PCNA SERPINB2
Column: 1476-4598-9-254.nxml--gene
Caption: quantification can only be conducted for single-protein spots. Therefore, in a separate table (Table **4**)  List of all unequivocally identified proteinsPRDX6PCNAANXA2SERPINB2TRAP1HSP90AB10,97HSP90AA1KRT7

Genes (6): PCNA HSP90AA1 NT5C3A PRDX6 SERPINB2 KRT7
Column: 1476-4598-9-254.nxml--protein_name

Paper: PMC2955615
